Paper: PMC10793709
Source: Rummagene, which extracts columns of genes from supplementary tables. Genes are given as human symbols even where the study used another organism, and not in the table's order.

Column: KHVI_A_2292376_SM1834.docx-1-Marker
Genes (6): CD40LG CD4 CD8A CD69 TNFRSF9 CD14
